Paper: PMC11117812
Source: Rummagene, which extracts columns of genes from supplementary tables. Genes are given as human symbols even where the study used another organism, and not in the table's order.

Column: biomolecules-14-00524.nxml-Table_1-Gene
Genes (5): DDX6, GAPDH, SEMA4A, SGMS2, TTC39C

Column: biomolecules-14-00524.nxml-Table_3-Target_Symbol; biomolecules-14-00524.nxml-Table_3-Target_Ensembl
Genes (18): ARSG, ATM, BCL2, CPNE1, DDX6, DUSP5, GATAD2B, GOLGA3, INPP4B, KCNK6, MB21D2, PLXDC1, REST, SCPEP1, SEMA4A, SGMS2, SORL1, TTC39C
